Paper: PMC12721125 (part 138 of 164)
Source: Rummagene, which extracts columns of genes from supplementary tables. Genes are given as human symbols even where the study used another organism, and not in the table's order.

Column: peerj-13-20467-s006.xlsx-c5_go_v2023_2_Hs_symbols-Unnamed_833
Genes (178): KLRB1, MED25, SSH3, SCGN, TCHP, SYBU, PEX10, UFM1, RAD54B, RORA, SNX5, TAS2R10, PPP2R3C, MAP4K2, TANK, ORC1, OGT, SEMA4C, MID1, WDR62, MTMR14, RNF31, OR51B2, RIC3, KLF10, SDS, SYK, PLK1, TRPV3, PHACTR4, MRGBP, SPTAN1, LYN, VCP, RHOH, PNP, PLA2G4A, NEK4, MYRIP, PRSS56, OPRD1, ZNF304, SS18L1, SPATA17, LIG4, SEC22B, LIPA, TRAPPC6B, PRKAG1, ZBED1, VPS8, SLC30A4, SYNJ2BP, SYNGAP1, LYRM4, SLC22A23, KLHL21, PPP3CB, TRIM24, NLRP2B, INS, PLAAT1, RPS20, SPG11, SLC18A2, ST14, SETD7, TRIM11, NEK3, ITGB7, SLC6A4, MRM2, STK11, LACRT, MARK2, TDRD5, NECAP2, MAPKAPK3, NKD1, NFE2L1, VHL, TBC1D2, STC2, NFAT5, ZFX, RAP1A, SPIDR, UPF3A, IPO5, RB1, MANF, SLC30A6, TPR, KCNA5, TARS1, KLF1, MAP1LC3A, WASHC5, RAC3, TNPO2, ORC2, SHC4, RBL1, LPAR4, KCNK7, TJP1, NEURL1, IST1, RBBP5, TNFRSF4, SLC39A1, PCSK9, ZBTB1, NLGN2, TSLP, MOV10L1, SGTA, TNFRSF10B, RAET1E, PML, PDCD4, ZDHHC21, SPART, RPS17, NQO1, TPD52L1, NUP42, RBM17, TLR9, MARK1, P2RY6, ZC4H2, OPA1, NBL1, TIAM1, OR11H2, NRSN1, TACR3, NR4A1, NPHP4, ZNRF2, NR4A2, MMP7, TF, MAP4K5, MARS2, PLCE1, PTGIS, GUCY2D, OR2L8, CDC50A, MED28, SLC4A2, RALGAPA1, HSPA1A, TRPV2, SEPHS1, PFKM, CRIPTO, RACGAP1, MTRR, NOX4, TLX2, RMDN2, VILL, SSC5D, POLR3C, LONP1, KCTD10, KDM8, RARA, TRAF3, SLC26A6, PRKDC, RORB, RNF207, TESK2, VPS41

Column: peerj-13-20467-s006.xlsx-c5_go_v2023_2_Hs_symbols-Unnamed_834
Genes (177): LAMA2, MAPK1, MPV17L2, MID1IP1, RACK1, MRM3, NEDD4, NUP43, SLC6A4, TRAPPC8, RMDN3, NABP2, SPICE1, TMEM63A, TLX3, NR1D1, RBL1, KLHL22, TAS2R13, VCPIP1, VTI1A, RNF220, KLRC1, PODXL, SPDEF, MARK2, NFATC1, OPRD1, NOX5, OSR1, PRKAG2, SNX6, SLC18A3, ISX, PDCD6, WDR90, PEX12, MTMR2, LZTR1, RPS21, TPR, MARK4, ZBTB10, MED26, OSBP, PHB2, SLC39A3, PTGR1, ST8SIA2, RAP1B, TRIM13, KDR, SPTB, TMEM161A, SH3BP5, SPATA19, RINT1, RAP2A, PCTP, SECISBP2, TEX14, SCNN1B, TFE3, UPF3B, RPS18, RBBP4, TNFRSF10C, TICAM1, TBXAS1, WASL, PPP6C, VIRMA, ZDHHC5, RAET1G, MED29, SLC29A1, NKD2, SLC30A5, SSH1, RAD54L, IPO7, NNT, TRPV4, MTSS2, PLCG2, PLAAT3, NCK1, RBM22, TNPO3, TNFSF11, SETMAR, OR11H4, KLF15, MAP6, RP1, ZNRF3, NEO1, UCHL5, RARB, RBL2, KCNMA1, TBC1D20, OR2M2, LYPD3, OPHN1, UFSP2, MAP1LC3B, SEPHS2, STAB1, TAOK1, SYN1, SEPTIN12, LONP2, PHLPP2, LPAR6, MAP1A, MBOAT4, NR4A3, STK3, INSL3, ZFY, SHCBP1, VPS13B, SPIRE1, SYT1, MRNIP, PPP3CC, POLR3D, GUCY2F, TBK1, ZEB1, TSPO, PRKN, RPE, TEAD1, PLA2G5, LILRA2, TRIM25, SLC7A11, KCNB1, NRSN2, TEK, NLGN3, MARCHF7, SLC30A7, NMNAT2, NFE2L2, TRDN, TRAF4, STK11, SEMA4D, RAD1, KLF11, PTAFR, ROR2, HSPA1B, SYCP1, SLC22A24, TJP2, TMEM126A, TLR2, ORC4, RALGAPA2, NPM2, POFUT1, ZBTB1, TDRD6, LITAF, SYVN1, ITGB8, PABPN1, PLPP3, OR51B4, NEK6, MMP8, RIF1, VPS4A

Column: peerj-13-20467-s006.xlsx-c5_go_v2023_2_Hs_symbols-Unnamed_835
Genes (175): MUL1, RPS19, MSX1, SERPINF2, UHRF1, PDCL3, VPS72, NOD2, ZGPAT, TOLLIP, RAD1, SNX7, MRPL13, NFATC2, TNFSF18, PFKM, TJP3, ZBTB16, OR10J5, SETX, TMF1, RPS23, TTBK1, SLC40A1, SEMA5A, TBC1D21, WHRN, TPRA1, PROP1, OSBP, SLC7A1, MAD2L2, SLC2A2, TMIGD2, ZNRF4, MAST1, NKX2-1, POLR3F, TLR4, UGCG, TRAPPC9, RALGAPB, NLRP3, SSNA1, TAS2R14, TICAM2, NMUR2, SLC22A25, SPINK2, PLSCR1, RBM28, KIF5C, TCEA1, SYN2, TDRD7, NOXA1, LMCD1, RNF103, OSR2, WDR1, IRAK1, RNF4, RAD9A, PLA2G6, MED30, LRP1, RIPK2, KLF4, PLEK, STK3, SPATA2, OR11H6, ZFP36, SPI1, ITGB3BP, SLC18B1, NEK7, RAD21, TENM1, NUP50, ITGBL1, ROCK1, TFRC, VTI1A, GUK1, TNFRSF10D, SLC8A3, VTI1B, NRARP, SCYL1, OVOL1, KCNMB1, MRPL1, TBKBP1, NR3C1, ZBTB12, SERBP1, SH3BP5L, LAMA4, KLRC2, MID2, KHDRBS1, TMEM95, RAPGEF1, RP1L1, NPPA, TRAF6, STK4, PLCB1, SPTBN1, PAF1, RPEL1, SLC30A6, MED27, ZFYVE27, KLF15, LRGUK, TRIM14, NR5A1, RBL2, PPP3R1, MAP6D1, UQCC2, TP53, NRTN, TGFBR1, PQBP1, NGDN, LYVE1, MCTS1, PDCD1, OSBPL7, TUSC2, HSPA1L, PTGR2, TEC, POFUT2, RBBP5, RARRES2, TRPV5, MAP1LC3B2, KLHL42, NCKAP1L, SLC30A8, NACA, SHH, PI4K2A, MAP1B, STAM, MMP9, PTEN, RMP64, POFUT1, STAB2, PHGDH, VPS36, OR2M3, NEDD4L, INTS1, SPIRE2, KCNC1, NOMO1, TREM2, PRKAG3, LILRA5, TRIM3, MAPK10, MARK4, RARG, SERINC3, MTMR3, OR51B5, SYT11, RELN, TAF9

Column: peerj-13-20467-s006.xlsx-c5_go_v2023_2_Hs_symbols-Unnamed_836
Genes (178): NRAS, NKX2-5, VTI1B, UIMC1, RNF121, PALM, TWF2, NEK8, PTGR3, KLRC3, SYN3, OR11H7, SPO11, NNT, NOMO2, ROR2, ZSWIM8, TNFSF4, UGT1A1, NOP53, SERPINB12, SLC30A9, TIPARP, WDR26, MIS12, SYT17, ZBTB14, TP63, TRMT10C, RAD9B, RBBP7, TRH, TNC, MBOAT1, SLC30A7, MTOR, TRAFD1, STK4, RASD1, LAMC1, STMN2, MRPL10, TDRD9, LMO3, MUSK, SLC2A4, SCYL2, ST14, USP10, RBMX, NLRP5, NGRN, TRIM31, LRP2, RPS24, PGLYRP1, WDR47, TAS2R16, SH3GL2, SETMAR, SLC22A3, PPP3R2, SLIT1, SPINK5, PRB3, PHLDB2, RPIA, VRK1, TBCB, RP2, SPPL2C, SHISA2, POLR3G, ZFP36L1, MAP1LC3C, SYT4, KIF3A, ZBTB18, ZIC1, JAG1, OSBPL8, OR2M4, NEU3, RPS2, JADE1, TCF7, IRAK2, RAPGEF2, ROCK2, TFRC, MAPK11, KLF16, MED28, TBC1D22A, TRIM15, SERINC5, PLA2G7, POGLUT1, OSR1, RPS3, TNFRSF11A, TGFB1, NACA2, HSPA2, SPATA20, RASGRP1, TRPV6, NEU4, MAP1S, PLK1, PLXNB1, TLE2, IP6K2, RAP1GDS1, STAP1, RAMAC, LRRK1, OR51B6, SF3B1, TWIST1, MCTS2, P3H4, NR5A2, WRAP73, PIANP, NOXO1, SLC44A4, SEMA7A, SNX8, WASHC2A, KCNC2, RAD17, LILRB1, MAEA, MASP1, TPX2, RAD50, PROX1, STARD13, NPPC, TM7SF3, MACF1, RIPK3, KLHL9, RET, PTGER4, RBM3, NSF, SPTBN2, SLC7A11, PRKAR1A, KLF5, MRPS27, TNF, MED31, TGFBR2, MPND, TENM4, TCEA2, PDCD10, NUP54, KIR2DS4, NDRG4, ZMYND8, MAPK1, MTMR4, KCNMB4, TMPRSS12, MAST2, PLD6, TAF9B, TOMM20, POU3F3, OTP, NR4A1, NFATC3, PDE2A, SLC27A2

Column: peerj-13-20467-s006.xlsx-c5_go_v2023_2_Hs_symbols-Unnamed_837
Genes (177): TBC1D22B, USP15, UMODL1, MAGOH, NFATC4, RBPJ, NME2, ST8SIA2, PPARG, PABIR1, STBD1, SLC30A8, PTGS1, TWIST1, MAP2, KCNN2, RAF1, SLITRK1, WDR4, RIPOR2, MSI1, MED4, METAP1, RPS6KA3, MTMR6, TMPRSS4, SHKBP1, MAD1L1, TRIM32, LAMP2, KLF2, ZBTB16, MCF2, NR6A1, TBCD, MASP2, SPATA22, NRDC, OTUB1, KLF7, KIR3DL2, PIAS4, NPR2, TCEA3, ZIC2, TFCP2L1, SPTBN2, TLR2, MRPL11, TNFRSF13C, SLC30A1, SLC2A13, MVP, OR11L1, WDR11, LILRB2, NRCAM, NEURL1, WAC, SLIT2, TREX1, HSPA4, POMC, SH3RF1, NUP58, RNF125, POGLUT2, MAP2K1, RAD51AP1, PDE3B, STAT1, RAPGEF3, TNF, KCNE1, TRIAP1, SEPTIN4, ZNF385A, PTGS2, RAD18, NEK9, SLC4A10, NEDD9, RBM41, SEC13, PLPP3, TLN1, LRRK2, JADE2, STOX2, MAPK15, SYT7, RAPGEF1, KLK10, ZFP36L2, PARK7, NOL3, NOMO3, TOMM20L, NKX3-1, TRPC4AP, TNFAIP3, SLC31A1, SERPINE2, RP1, OR2M5, ZBTB20, LRRC19, JAGN1, MAST3, SFPQ, TWSG1, TMED10, PRKAR1B, TCIRG1, RAPH1, PRKACA, TSPAN13, RPS20, SPOCD1, TRIM17, H6PD, SPTBN4, TDRKH, RPS25, NOS1, TAX1BP1, SORCS2, SPP1, RB1, NPLOC4, RPE65, SYNGR1, WASHC2C, SLC22A31, PGLYRP2, SF3B3, WDR73, PLAA, IRF1, TGFA, TNIP1, NSG1, STAU2, IRAK3, RGCC, KIF3B, PRDM1, RPGRIP1L, OTULIN, PRPF6, NHLRC1, LOXL3, USP16, MST1, MED29, MISP, TAS2R19, RBBP8, PLEC, OSM, WRN, KLRC4, STRN, SYT2, TGFB2, OR51D1, SESN2, PMAIP1, PICALM, TGFBR3, MTURN, PDCD1LG2, MAPK12, NEURL1B, RPTOR, RANBP1, TP73

Column: peerj-13-20467-s006.xlsx-c5_go_v2023_2_Hs_symbols-Unnamed_838
Genes (179): NACAD, STAT3, JADE3, MRPL12, KLRC4-KLRK1, PDCD4, WDR5, TDRP, SLC4A2, ZFPM1, MAPK13, PDGFA, RPS26, MCIDAS, USP16, OTX2, MAST4, RNF168, SEC16A, TRIAP1, PTGS2, TBX1, MATR3, POSTN, RPGR, TNIP2, CIMAP3, PLB1, RPL10, P2RX7, RAG1, NPY5R, PARP1, NFE2, RASIP1, OR2M7, STRA6, MAP2K1, OLFM2, TFRC, WASHC1, MED6, KLHL12, NOS1, SERINC3, RPTOR, PICK1, PRDX1, LILRB4, SFR1, SYT3, RBM17, TNFRSF14, TOMM22, RAE1, NEFL, TCHH, NHLRC3, METTL14, SPTBN5, PGLYRP3, SLC22A4, RBM14, TRIM28, PLXNB2, MSI2, SH3GLB1, PRKAR2A, TMED2, PRKCB, ZIC3, LPAR1, TLN2, NRG1, NOCT, ZBTB17, ZBTB4, HAAO, SPRTN, SLIT3, PRRX1, RBPJL, TRRAP, NUP62, MTMR7, TRIM2, MED30, TCL1A, SHOC2, TRIM38, MAP2K2, TPRX1, NOS1AP, WHAMM, OR12D1, OTUB2, PTK2, MYC, RANBP2, OTUD4, VARS1, NEURL3, SPRED1, SLC31A2, TBCE, TLR3, RRM1, RPS21, TGFB1, SORL1, NSG2, IRAK4, SLC30A9, MMP2, RNF13, MUC1, SGPL1, OR51E1, TTYH1, ZNF804A, XRCC2, RAD21, WAS, POGLUT3, MAGOHB, MAD2L2, LTK, RASAL1, PNKP, PLEKHN1, SQLE, WDFY1, SYTL4, KISS1, TGFBR3L, WLS, NRG3, PPP1CA, HSPA4L, UPRT, RBAK, KLLN, NEUROD1, STIL, SYNGR2, SESN1, SLC2A3, NLK, LRRK1, SH3RF2, TMSB4X, STEAP2, SPATA24, IRF3, NOX4, STX1B, TGFBR2, RAPGEF2, RP1L1, LAMTOR1, TAS2R20, PAF1, RGN, SLC30A10, STAU2, KCNH1, TNFAIP3, MAPK3, KLF3, TXK, SLITRK2, JAK2, KCNN4, TYROBP, RBM42, NRF1, NEURL4, TBC1D25, KIF5B

Column: peerj-13-20467-s006.xlsx-c5_go_v2023_2_Hs_symbols-Unnamed_839
Genes (177): TYK2, REL, RB1, PAWR, TAS2R3, MED31, RGS14, TUSC3, SLC30A2, MADCAM1, SLITRK3, MAPK8IP3, NRN1, TPRX2, OLFM3, XPO1, OXR1, NOTCH1, NFE2L2, LARGE1, OR12D2, RNF133, STMN1, TBX3, MUL1, ZC3H13, OR2S2, HACD1, NUP62CL, RAD23A, LPAR2, RANBP3, TM4SF20, LYN, NPM1, UFL1, SHMT1, ZPR1, NEUROD2, STON1, RAPGEF3, WDFY3, TRIM39, PPP1R16B, TLR7, MAPK14, ZIC4, KCNQ1, KMT2E, SESN2, TGFB1, PIH1D1, RPL13, RBBP7, PRKAR2B, OVOL2, SULF1, TNFRSF1B, KIFAP3, SSH1, TBCEL, SLITRK5, RBM22, SLC31A1, RSAD2, SEC16B, LIMK1, NRP1, SERPINF2, SPATA25, MAP2K2, TAMALIN, SLC32A1, WIPF1, TRIM46, MCIDAS, MTG1, JAK2, NR0B1, HSPA5, TNFRSF18, MED7, RPGRIP1L, RALA, TSC1, SYNGR3, TMX3, MTA1, STC1, TRIM21, URI1, CRIPTO, TBC1D26, SLC22A5, PDE3B, RPS27, NFE2L1, PSMC3, P2RY1, PIEZO1, NF2, NLRC3, ZBTB18, TEKT3, NOS1AP, TCHHL1, MAVS, YES1, NRG1, TMEM132A, PLN, NSMF, STIL, IRF1, RBBP4, STRA8, SIK2, KCNIP2, POU2AF1, PRF1, OTUD7B, MAP2K3, RPS23, KMO, METTL16, PLK1, TNIP3, PRKCE, SHFL, SORT1, RNF41, TNFRSF11A, PGLYRP4, PNLIP, THG1L, SHLD3, TGFBR1, RPGRIP1, ZFYVE27, JAM2, TRIM35, MTMR8, SRC, NEXMIF, MDK, VARS2, MRPL13, NIBAN1, SPRED2, RRM2, SLC6A4, PTPMT1, MNS1, MAGT1, PDGFB, POMGNT1, WDR5B, TGFBR3, PAFAH1B1, NADK, LRRK2, RBM44, KLF4, KITLG, RASGRF1, SYT4, TOMM34, KLRD1, IRF5, OR51E2, USP21, RBM47, PTK2B, SLC2A4, NODAL, WDHD1, PPARA

Column: peerj-13-20467-s006.xlsx-c5_go_v2023_2_Hs_symbols-Unnamed_840
Genes (179): RELA, RBM4, SHQ1, LARGE2, MED8, RBBP7, TDP2, NKD2, TREM1, KMT5A, NR2C2, PPARG, NAGPA, RELN, PTPN11, TNFRSF21, WIPF3, SSBP1, PRKCD, PAGR1, TAS2R30, PLK2, MED4, TACSTD2, PABIR1, TRIM40, TRIM36, NFE2L2, NOX1, PAF1, TSEN2, OR2T1, SLIT1, NOTCH2, PDE4B, TCF7L2, TIE1, SLC34A1, TNFAIP6, TEX14, RNF139, POLG2, UBASH3B, ORAI1, OR12D3, NOG, TMEM204, MVK, UPF3B, PRKD1, XPO4, NUP85, MTMR9, RNF8, TYROBP, SYNJ1, RBM45, RB1, TRIM22, STRBP, METTL17, PGM2, RANBP3L, SRF, SHMT2, TMEM163, MTG2, MAPK15, SPRED3, MAPKAP1, USP22, NPPA, TGFBR2, PSMC6, WDR45, KLRF2, POU2F2, HSPA6, RPS24, MDM2, REG3A, YPEL5, TNFRSF1B, SIN3A, ZBTB2, SLC31A2, DRC5, P2RX7, ZIC5, SMAD7, USF1, KCNJ10, LINGO2, MTCH1, RGS2, SLC2A5, SLC30A5, MOV10, NRP1, SULT2B1, NRP2, PAX2, STON2, NRIP1, SPATA31A1, STIM1, WDR77, TARDBP, PPP3R1, NTF3, POMGNT2, LPAR3, HACD2, OR51F1, PIP5K1A, STK11, TOLLIP, NEUROD4, RARRES2, MAP2K4, SSH2, MAB21L1, ZMIZ1, SLC22A6, VIM, THEMIS, WDR33, RAD50, RTN4, TEKT4, ZWINT, RPL38, JARID2, MYOCD, RSPH1, SMAD1, MAEA, TGFB2, TNFRSF1A, MRPL14, MCPH1, RALB, MAP3K13, SHH, STMN2, MBL2, KCNQ2, TLR9, SESN3, SPAAR, PRG2, NLRC5, JAM3, SESN2, IRF2, OVOL1, PLPP6, KLF9, TBC1D2B, WDR11, KMT2A, RRM2B, SEC22B, KL, RBM28, IRF7, KLF14, PTN, MAP3K5, PDGFD, NIT1, NEXN, TRPC1, TOMM40, ZC3H14, PIK3CD, RPS27A, NFS1, LTB

Column: peerj-13-20467-s006.xlsx-c5_go_v2023_2_Hs_symbols-Unnamed_841
Genes (180): KLRG1, VCAN, PAX6, MAGI1, SIN3A, SPAST, OR13A1, KLF4, TNFSF4, SMARCA2, USO1, PIP5K1A, TRIM39, SETD2, TFF2, RB1, P2RY1, NRP2, PXMP4, MTOR, NF1, KCNQ3, MED6, PPARGC1A, MDK, RNF145, KNL1, SLIT2, PTBP1, MED9, RANGAP1, RPS27L, SRPX, NTF3, TMEM47, TEKT1, NOTCH3, PGPEP1, LAT, PIP5K1C, JAML, NR2F2, SSRP1, MOV10L1, PTP4A1, NUP88, MAPK3, NPTN, PDE4D, RBM3, ZIK1, SLC32A1, RELB, MAG, RTN2, ZBTB20, TIPARP, TGFBR1, IRF3, NGRN, TBC1D3, MCU, NRL, PLPP7, TRIM23, PRCP, RESF1, TREM2, RPL7L1, WNT11, METTL18, KLB, SSH3, NTF4, POMK, PAFAH1B1, SLC22A7, TOMM40L, PARD6A, RBM48, OS9, LPAR4, MTIF2, RORA, MTM1, RBM4B, UBASH3A, MRPL15, RHOA, TMEM38A, PON1, JDP2, PABPC1, YTHDF2, NAPA, WDR24, TNFRSF1B, HACD3, THBS4, TAFA5, SACM1L, TAS2R31, NFE2L3, MAP2K5, TCIM, THOC5, SYNGAP1, RDH13, NOS3, SIM1, TAX1BP3, RBBP8, TES, NLN, MECP2, POU3F1, SPRY1, NEUROD6, XPO5, KLHL22, STMP1, STXBP1, SEC23A, OR51F2, MAP4, SLC30A10, LTBR, NKG7, SLC30A7, WDR82, TRIM45, STK3, RPS25, WDR4, OR2T10, RALBP1, NAB2, TRPS1, WDR45B, PDGFRA, OVOL2, PRKCE, SMARCA1, PRKG2, ZNF16, PLK3, TERB2, ZC3H18, UBQLN1, RUNX1, MAPRE1, KPNA1, TPST1, RAD51, USP3, NOX5, MAP3K7, SLC34A2, STK25, SYP, TSEN34, RRH, SFPQ, IRF8, SPATA31A3, SIRT1, MYC, PRKCD, SHMT1, TNFSF13, LINGO4, TMEM167A, STRA6, WARS1, KCNJ11, TNFRSF4, NLRP12, SINHCAF, REG3G, TRPC3

Column: peerj-13-20467-s006.xlsx-c5_go_v2023_2_Hs_symbols-Unnamed_842
Genes (179): ZIM3, PITPNM1, MARCHF1, SLC34A1, OSMR, RBM4, NMNAT2, WIPI1, MAGI3, SH2B1, KPNA4, SPATA31A5, NRXN1, NUP93, POMT1, PACSIN3, RAD51AP1, OR13C2, KLHDC3, TESK1, PHAX, TSEN54, TNFSF13B, RBM5, MRPL16, SIM2, TCL1A, RBPJ, KLRK1, TFRC, TNIP1, WNT4, PRKCE, NR3C1, RBM41, TRIM58, PPARGC1B, STK4, SLIT3, RS1, PARD6B, TREML1, SAXO6, TRIM24, SYNJ2BP, KCNQ4, MAP2K6, NICN1, IRS2, TGFBR2, SLC30A8, SMARCA4, TLK1, RBFOX2, MAP4K4, TET1, ZNF335, NTN1, PRKRA, OR51G1, RELN, MEF2A, OR2T11, SAMD8, TMEM167B, RANGRF, TMEM65, PAK4, MT3, PTPN2, JCAD, RERE, NABP2, RPS28, RET, RAP1GAP, NAPB, NLRP2, NFIA, RPS6, TBC1D20, NR2F2, TOLLIP, NEUROG1, PDE5A, TMEM38B, MARCHF6, TSHZ1, XPO6, MED7, KNSTRN, NF2, NTNG2, NOTCH1, RUNX3, MDK, PITX2, METTL3, VDR, RUSC1, TRIM71, TEKT2, SHMT2, PTF1A, TBC1D30, MTOR, SLC30A2, SPG21, NSD1, NLGN1, TAS2R38, RNF170, SSNA1, WDR48, HACD4, SLC22A8, SEC23B, SPRY2, HSPA8, PDGFRB, MEFV, TANC2, SIRT2, PA2G4, TRPC6, IRF4, TRADD, UBR3, LIPG, RELA, MAPK4, RICTOR, SF3B3, SUFU, PRNP, PCGF2, PLRG1, SYT1, STUB1, LTF, NPPA, KLRC4-KLRK1, KMT2A, RPS26, NOTCH4, P3H1, MTTP, KCNJ8, THPO, LPAR6, POU3F3, PRDM1, SIPA1L1, TOMM5, PM20D2, SMG9, WDTC1, JMJD1C, QKI, TNFRSF9, LCA5, MYD88, WDR41, ZBED1, UBE2J1, STX1A, MAGI1, SSX2IP, ZC3H8, WARS2, TJP2, RORC, MUL1, SLC34A3, ZBTB21, POR, SIRT1, USP36, USP26

Column: peerj-13-20467-s006.xlsx-c5_go_v2023_2_Hs_symbols-Unnamed_843
Genes (177): PDLIM1, PMAIP1, MED8, SLC30A3, NLGN2, LCAT, NOX4, KNTC1, NOTCH2, SULF1, TOM1, MEGF9, ZBTB25, STAT6, PHB1, MARS1, PTH, NNMT, KRAS, PRKRIP1, JUN, SLITRK6, STAG1, UCN, MTA1, TNIP2, LRCH4, NTRK1, STMN1, RYR1, TREML4, SYT10, MAPK6, PTPN23, MVD, PITX3, USP49, SLC22A9, RPS27, XPO7, PABPC1, S100A14, TNFSF18, STOX1, THRA, THBS1, SIRT1, TRPM4, SIAH2, MAP6, SIRT4, TK1, SIRT6, HSPA9, PARD6G, XIRP1, MYLK, MAK, ZCCHC8, METTL5, PRICKLE1, TMF1, NAF1, SIRT2, WDR76, NLRP2B, RAP1GDS1, SLC30A9, RERE, STARD9, MTPN, MAP2K7, WIPI2, KCNQ5, PCK1, TACSTD2, RAD51B, PRKD1, SLC35G1, NR5A1, NTN1, TRAF3IP2, RTP1, NIN, RAB38, IRF5, OR13C3, TGFBR3, RNF175, TEKT3, ZNF365, ZKSCAN1, SMARCB1, SMO, TMEM38B, ZBED6, NFE2L2, UCP1, JMY, POU4F1, MEF2C, RAP1GAP2, SH3RF1, MRPL17, PALB2, PDGFA, RBL1, NUP98, TESK2, HACL1, OR2T12, TMOD3, SEC23IP, TRIP13, STX1B, PAEP, RIPK1, NRG1, OR51G2, STX18, KMO, NEUROG2, CRIPTO, TET2, PPEF2, RETREG3, SGSM3, SPRY3, SPATA31A6, VEGFA, TSHZ2, WTAP, WFS1, RFTN1, SAMHD1, RBM42, MARCHF2, TCAF1, NFIB, RPL22, MALT1, TAOK2, OST4, LTK, PLSCR3, KCNK4, KLRD1, TSN, RPS6KA6, SLC34A2, REST, WDR45B, POMT2, SPHK1, RBM8A, TLK2, RBX1, USP8, TRIM25, PKD1, NPSR1, TAS2R39, MEAF6, TBC1D3B, RPS29, MECP2, MVB12A, ISL1, PRSS8, TRIM67, NAPG, PAK1, NRXN2, POT1, TOMM6, KMT2D, KLHL17

Column: peerj-13-20467-s006.xlsx-c5_go_v2023_2_Hs_symbols-Unnamed_844
Genes (175): SYT11, KCNMA1, STX1A, KNSTRN, LOXL2, IRF7, WNT5A, MEGF8, TOMM7, PARP3, SRA1, TSHZ3, PML, TBC1D24, NAIP, MVK, NGFR, WDR48, MAPK1, ZKSCAN2, NEUROG3, MAP2K1, RPS3, SLC11A1, ZFHX3, NR4A3, MET, MAP3K10, RTP2, PMAIP1, PDGFB, SLC30A5, LCK, ZNF488, SMAD2, UFD1, PDLIM2, KLRK1, PHF20L1, PKD1, RPS7, TRPV2, LURAP1, TIFAB, PTMA, JUP, STN1, PCK2, SIRT6, TREM2, PTPRC, NRP1, NTN3, VAMP2, TAS2R4, NLRP3, SURF4, NLGN3, RGCC, MYOZ1, RAPGEF3, NFIC, NR6A1, NRXN3, MRPL18, THPO, SPATA31A7, TK2, KREMEN1, SH3RF2, HADH, XIRP2, SPNS2, VEGFC, RCSD1, TESMIN, STAU2, SNTG2, LRG1, PAF1, PSEN1, KCNRG, TSNAX, ZFYVE19, OR2T2, THBS3, TOR1A, STRA6, NINL, TNFSF4, PRKDC, RET, SEC24A, RNF180, RFC1, RYR2, USP51, NOX5, ITCH, OSTC, SARM1, RBM10, JUNB, RCN3, SLC34A3, RPS27A, NOCT, KPNA3, TAFA5, TEKT4, S100A7, KLRC1, WWP1, MED1, RAD51C, PPIA, NTRK2, SLC31A1, MEF2A, TNC, PAIP1, NPNT, SMARCC1, POU4F1, PRNP, TREX1, OR13C4, MAT1A, PAK2, NUS1, STRADB, MVB12B, MTBP, MAP2K5, METTL8, HSPBP1, WTIP, PORCN, TEK, RAPGEF2, PRKACA, PALS1, KPNB1, ZBTB26, TBC1D3C, SIRPA, PPARD, RBMS1, MYD88, TCAF2, UCP2, RBM44, SGTA, MED9, XPOT, TRIM71, MAPK7, TMEM79, TMEM102, NASP, MARCHF4, RIPK2, TTC19, PKD1L1, RARRES2, WNT1, TNIP3, SKI, RGMA, TRIM26, STAG2, TET3, SLC23A1, SUN1, SLC36A1

Column: peerj-13-20467-s006.xlsx-c5_go_v2023_2_Hs_symbols-Unnamed_845
Genes (177): MAPK8, PPM1E, NTRK3, KREMEN2, WWP2, PMPCA, PRSS2, NTSR1, NISCH, TREX1, PTMS, SLC31A2, MYC, PHKG2, WDR59, NUCKS1, TIPARP, MEGF9, PNLIPRP2, PTPRG, MEIG1, SARM1, SMARCC2, MAPK3, RHBDD3, KLRC2, MEF2C, PAK1, TRIM27, PRKACB, SLC36A2, MFSD2A, SLC23A2, OR51I1, RRM2, KCNS1, SLC30A8, ZFYVE26, KANK1, SRGAP2C, KRT1, SLC16A1, TKFC, STOX1, LRP2, MAP3K11, SMAD3, VEZF1, STAM, PDGFRA, SYK, RPS3A, NRIP1, ZBED3, KRT18, TNF, OSTM1, SLC25A14, RBP1, STRC, PAIP1, PROS1, RPS6, RASA1, MEX3D, STX1B, NLRP6, PDLIM3, NEXMIF, WRAP53, VGF, TMX3, SUN5, TSTD1, RPS27L, TCF7L2, UCP3, NSF, UNC93B1, NLGN4X, TBC1D3D, HADHA, PPARG, TP63, TIAM1, NAF1, TTC28, TOR4A, NAA40, IRF8, RTP3, RYR3, NHERF1, PAQR3, RBM15, RAD51D, MTM1, MEF2A, KRT19, N4BP1, PCNA, JUND, ZNF675, TOMM70, RECQL5, RCVRN, HSPD1, NBAS, SIRT1, SH3BP4, PANK2, TSPAN17, NFIL3, SCARB1, SPATA31C1, TEKT5, RFX1, SEC24B, ITGA1, SLC35G1, ZIC2, TAX1BP3, PKD2, OR13C5, SH3RF3, MARCHF8, SYT12, OR2T27, TNIP1, TEX11, USP7, POU4F2, NOD2, LPAR3, TRPV3, NPLOC4, PPARA, KNG1, MAP2K2, NBN, RBMS2, MAP3K8, TAS2R40, RGMA, ZCCHC14, MRPL19, ZBTB32, ZKSCAN3, NSD1, TNN, XRN1, SPPL2A, MAT2A, RBM47, RETREG3, NPPC, LCN1, TICAM2, TENT5B, TBCCD1, SIRT7, LURAP1L, TNFSF13B, YIF1B, KCNMB1, NUTF2, RNF183, RIPK3, TMF1, PARP9, SKIL, PSEN2, SUFU, TRIM72, SOS1, TF, STIM1

Column: peerj-13-20467-s006.xlsx-c5_go_v2023_2_Hs_symbols-Unnamed_846
Genes (176): TPCN2, OAZ1, RPS6KA1, L3MBTL1, TNF, PRSS3, SLC32A1, KANSL1, UTP3, RBMS3, HSPE1, YOD1, KCNMB2, PKHD1, IRF9, PMPCB, STAM2, MICALL2, RB1, RDH11, TNFRSF11A, NACC2, TNK2, KCNS2, ZBTB33, SYNE1, MRPL2, ZMYM2, SMAD4, SRGN, TRIM28, ITGA4, LPCAT3, TRIM9, PAX6, STXBP1, STPG1, WDR81, RBP2, SLC34A1, PRPSAP1, NSUN2, TWIST1, TKT, ZCCHC2, SAA1, NXF1, MAP2K3, RGS2, STRIP1, TONSL, XRCC5, PARN, RFX2, SULF1, NPTN, USP50, KANK2, VHL, MAP4K4, PCSK9, LYN, NEXN, TTK, PELI1, RRN3, OR2T29, REG1A, TRAPPC1, TBC1D3E, MEFV, METRN, NINJ1, SOX1, P3R3URF, SART1, PARD3, NUP98, NLGN4Y, SKOR1, SLC36A3, RBM48, RPS28, PTGS2, ZMYND10, NR3C2, MAPK6, LACRT, TEX14, MEIG1, SLC25A27, SYT13, LCN2, NTF3, UNC80, PPARG, TERF2, SIX1, VPS11, RHBDF2, RAD9A, KLRD1, SPATA31C2, SPPL2B, PARVA, YARS1, TBC1D30, NSG1, SLC23A3, MAP3K12, NTS, RNF185, LRRC19, NIT2, SIRT2, TNR, LAMTOR1, SYCE3, KRT16, WRN, RBM15B, TH, NLRX1, SLC16A2, PAK2, MAT2B, TRIL, SEC24C, RASA2, MARCHF9, SHARPIN, MEF2B, NANOS1, ZEB2, TIMP1, ZKSCAN4, NOLC1, TCIRG1, MFSD2A, SLC36A1, TLK1, PTPRJ, TNIP2, RIT2, TIRAP, PPM1F, PRKCA, TSG101, LALBA, PDLIM4, TERT, MTMR12, NAAA, NCF1, PNP, RPS4X, SMARCD1, PIAS1, SDHA, OR51I2, STK38L, TSSK1B, MAPK8IP1, PPARGC1A, ZNF683, TAS2R41, TBX1, RTP4, NFIX, PTOV1, HADHB, SH3D19, MYH9, RGMA, OBSL1, PKD2L1

Column: peerj-13-20467-s006.xlsx-c5_go_v2023_2_Hs_symbols-Unnamed_847
Genes (177): SRSF6, LRRC8A, LATS1, IRGC, SLC36A2, NIPBL, TRIP12, PRKCB, WIPI1, ZNF207, STMN1, PRTN3, RAD9B, TNIP3, RTP5, TEX11, TSSK2, NFKB1, PAX2, PTPRK, UTY, NR1H4, XRCC6, SYK, SLC16A3, KANSL1L, VSIG4, SDHB, OAZ2, NPEPPS, ROBO1, YWHAB, TAS2R42, MTUS1, RASA3, TRIM11, SMARCD2, MAPK8IP2, TLE5, ZNF12, MEIS1, REG1B, MAP2K4, PTPRN, PIK3R4, KMT2A, PPP1R12A, MAPK9, SLC34A2, SH3GLB1, LPIN1, PPM1F, PKHD1, TLK2, NAGK, TSPO, UQCR10, ZNF106, NCKAP1L, MARF1, THAP1, MAVS, STPG4, RFX3, NRAS, SQSTM1, KCNS3, TNS1, TRAF6, SYT15, TWIST2, NLRC3, HAGH, OCLN, STARD9, PACC1, SARM1, SASH3, TIMP2, TBC1D7, NTSR1, RBP3, RBM14, MAPK14, TBX18, SOX10, SHC1, MAP3K13, RHOA, PNPLA7, TTL, RGS2, NCLN, TREML1, NTF4, YARS2, PTK2B, PLA2G10, LAMTOR2, NF1, PF4, PARD6A, TNFRSF14, MGAT1, SLC26A5, ZKSCAN5, TLR2, RPS29, ITGA5, TOMM20, NLRP5, SKP2, KRT6A, PARP1, RBM5, MICU1, ZBTB34, LAG3, RNF186, MRPL20, VNN1, RICTOR, PDCD10, PAXIP1, LAMA2, TEX15, RSAD2, CNOT12, TRIM3, LDB1, SPATA31D1, TOPORS, KCNMB3, STXBP5, ZFYVE1, TCP1, RBMX, WRNIP1, RBPJ, NMB, NXF2, VPS13C, PPARGC1A, MYLIP, SEC24D, PNPLA8, PPAT, NANOS2, TNFAIP2, RPS4Y1, RRP7A, TBC1D3F, PRPSAP2, SIRT4, MFSD2A, NSMF, SLC38A5, PDLIM5, NUPR1, SLC24A1, PARK7, SYCP1, RDH13, SLC35D3, NAGA, NTRK1, SKOR2, MET, TEX101, LZTR1, KCTD13, HSPH1, SMAD6, OR2T3, SYNGR3, STRIP2, MEF2C

Column: peerj-13-20467-s006.xlsx-c5_go_v2023_2_Hs_symbols-Unnamed_848
Genes (174): RPS3, NISCH, LPL, TFAP2A, TREM2, REG3A, OR13C8, MAPK7, PIN1, OLIG1, KRT8, NUDT1, VPS18, NFKB2, SCARA3, PTPN3, RASA4, NR2C2, STMN2, MICAL1, SLC36A3, UBP1, PLAAT1, NRROS, STBD1, NTRK1, PPCDC, HUNK, RSPO2, KANSL2, RBM8A, NAGLU, MID1IP1, MAPKAP1, NME1, KCNMB4, TRIM31, TPBG, YEATS2, ZKSCAN7, PRKD1, REEP6, PBRM1, RAE1, SPATA31D3, VCPKMT, TAS2R43, TRH, YWHAE, TNFRSF11A, PPP1R15A, PPP1R14A, RNF19B, PWWP2A, MRPL21, NANOS3, TNIK, TLL2, MEF2D, ZNF322, SOX11, RBMX2, TLR3, SMARCD3, TNS1, OR51L1, STXBP6, TBC1D3G, TTLL12, TRIP4, NLRC5, RHOA, TOMM70, MAX, ITGA6, OAZ3, NCOA4, NUMA1, TBX2, SLC35F1, MAPK8IP3, SMAD7, IRGM, TNFRSF18, LAMA1, PSPC1, PDCD1LG2, PNPT1, PTPRM, RUNX1, OCSTAMP, PAX6, RBP4, TOR1A, HAL, OR2T33, RBSN, PPARGC1B, NCSTN, MYRF, FYRD1, SYNJ1, ZNF174, TTN, SLC24A2, SH3RF1, SIRT7, SRC, SHISA5, PNPLA8, MGAT2, PAM16, THAP11, SLC19A1, VSIR, TEX19, PFN2, MEIS2, SPMIP10, SYCP2, ROCK1, RPS4Y2, ZBTB37, MAP3K15, SAXO1, TSSK3, NXF2B, PRSS22, LRRK1, PDLIM7, YBX1, STRA8, SLC30A8, WIPI2, STXBP1, KDR, TENM1, NTF3, UQCRC1, PARP14, MBTPS1, SLC27A4, MAD1L1, LARGE1, PKN1, MGARP, LDB2, SDHC, SYNJ2BP, LAMTOR3, SLC39A1, MTUS2, NME5, ZYX, KCNU1, RHOC, TIMP3, MAP2K5, PARK7, ZFYVE16, NFASC, SCARB2, SLC34A3, XAB2, SYT17, KMT5B, LATS2, SLBP, PARP10, SEC31A, RCOR1, RFX4, RIGI, SS18

Column: peerj-13-20467-s006.xlsx-c5_go_v2023_2_Hs_symbols-Unnamed_849
Genes (177): NAT10, PTPN6, PDCD4, TRIM45, RCC1, OCA2, MGAT3, TP53BP1, HYOU1, NUF2, PBX1, RDH10, YEATS4, RUNX2, PSAP, TOR1AIP1, SDHD, STMN3, ZBTB39, ST8SIA2, SLC39A10, TUB, STUB1, SYT2, PWWP2B, TACSTD2, ZKSCAN8, STAB1, TGFB2, SLC2A10, ITGAV, SLC1A3, YBX2, MRPL22, TAS2R45, RPS3A, TRIM32, VTCN1, MAP3K20, TERF1, SLC29A2, PARP14, NFATC4, TBXA2R, MYRFL, RSPO3, SPATA31D4, LRRK2, RNF26, PDCD6, PRKD2, VCX, POLA1, TBX3, KANSL3, YWHAG, OR51M1, PPP1R14B, TLR4, LAMTOR4, ODAM, NDC1, PDPK1, RFX5, SYCP3, PPP1R11, TNFRSF1A, SLC24A3, SAXO2, LCMT1, SLC35G2, NR2E1, KCNV1, SCIMP, OR2T34, RHOQ, LATS1, NMI, RANBP1, LDLR, UQCRFS1, RIN3, MAP2K6, SULT4A1, RIMS1, UNCX, KYAT1, NFRKB, SHOC2, OR13C9, RBMXL1, PSTPIP1, STIL, SH3RF2, RPS5, SOX12, NTRK2, SMARCC1, PARP10, MARCHF7, SLC38A1, MERTK, KIAA0319, PGAM5, TRIM36, MAPKAPK2, PPIA, ROCK2, SLC33A1, TTN, LRG1, TFAP2B, TNK1, NOD2, SEC31B, KCNQ1, SMARCE1, WWOX, NSDHL, NLRP3, NAIP, THRA, PKN2, MICALL1, TM4SF4, RASA4B, ZNF365, PPCS, NKD1, TOP2B, TPO, RELA, MEIS1, TLE6, REG3G, OLIG2, RBMX, MBD2, PARP9, NAPEPLD, PINK1, TIMP4, PPP3CA, TNS2, LAMA2, SCN10A, MICAL2, NXNL1, KMT5C, VPS54, NTF4, NDEL1, TSSK6, ZNF202, SLC35G1, MIF, PAX8, TRERF1, PTPRO, MX1, VSTM2A, MAD2L1, SYNJ2, XIAP, TBC1D3H, RCOR2, MBTPS2, ISG15, PLAAT3, HAO1, NPL, MAPKAPK5, TRPC4AP, MITF, NXF3, STYXL1, ZFYVE19

Column: peerj-13-20467-s006.xlsx-c5_go_v2023_2_Hs_symbols-Unnamed_850
Genes (175): NPM1, TRIM55, RFX6, NUMA1, SYNE1, TNFSF18, VWC2, STMN4, ITGB1, PISD, SLC39A11, TTI1, RTCB, PTK6, SELL, NOC2L, SEC14L1, PPP1R14C, TTYH1, YWHAH, TEK, MRPL23, SYNJ2BP, ZBTB4, SPATA31E1, RARA, MBP, KCNV2, SUB1, PPM1F, NR5A1, KASH5, SIAH1, TERT, PPT1, MCFD2, SLC39A13, SOCS1, SLC38A3, LATS2, SLC2A4, POLR2M, OR13D1, OLIG3, KYNU, OCRL, SOX13, VWA2, PPP2CB, PLAAT4, TRIB1, RIOK3, LRP1, SCN11A, MX2, KPTN, SYT3, MIP, MAP2K7, LAMA3, PARP15, SLC24A4, MEIS2, MAPKAPK3, NDUFA13, WNT11, STAT1, STAM, NAPEPLD, MAD2L1BP, TMED2, TAS2R46, ZFYVE26, ODC1, RDH11, RASAL1, NTRK3, PDPN, SMARCD3, IARS1, NSF, MAP3K3, NFE2L2, TOR1AIP2, ROPN1, PYGO1, RIMS2, RBMX2, RDX, NTNG1, TFAP2D, SUMO1, KCNQ3, ISG20, ZNF100, RPS4X, SELENOI, TULP1, NCOR2, NCEH1, YPEL5, SLC40A1, PSD, MAPT, NME7, KIAA0319L, LRRTM1, TGFB3, LDLRAP1, RNF43, OR51Q1, METTL3, PTPRC, PARP14, RPS6, MGAT4A, SLC30A5, PDE2A, PASK, SLC8A1, TRIP11, RELA, RBMXL2, RELB, NOSTRIN, PRKX, USF1, TBX5, PGK1, MME, RUNX3, RCOR3, TLR9, MBD3, OCLN, TAFA5, VPS72, STING1, NFX1, TNS3, HAO2, TREM1, LEP, PQBP1, NDEL1, MICALL2, TRIM33, PDE4B, SH3RF3, RICTOR, TNFRSF1B, TMEM108, LAMTOR5, TSG101, TP53I13, PCDH8, OR2T35, THRB, ZNF217, SLC38A10, PCID2, SLC22A13, TLE4, XNDC1N, TNK2, YWHAB, NCBP1, MYSM1, NKX2-1, MICAL3, SCN1A, TBC1D3I, PLA2G4F, YBX3, PTPRR

Column: peerj-13-20467-s006.xlsx-c5_go_v2023_2_Hs_symbols-Unnamed_851
Genes (178): SLC3A1, PTPN1, RFX7, PDE4D, NCBP2, PECAM1, YTHDF1, PARP3, SLC39A12, NBR1, MICOS10-NBL1, TNK2, ONECUT1, SIK3, PRDM1, KDM1A, LANCL2, MBIP, OSM, TBC1D3K, SELE, SERAC1, TNKS, PDCD10, SHH, TESK1, NME8, NUP107, TENM4, TRAF2, MYBPC1, NCOA2, TNFSF11, TMEM201, SLC39A10, TXNL1, NOD2, SLX9, TRIM34, PPP1R14D, SYNE3, REN, N4BP1, PDE3A, REST, TIMM10, OR51S1, RTF1, ZNF107, MAPKAPK5, MAP3K1, S100A12, TGFBR1, RB1, TBX6, PXK, PAWR, ZFYVE28, LBX2, STMND1, MEIS3, RECQL5, STAT3, WNT3A, NRCAM, SYNRG, TRPM2, LACC1, ITGB2, SVIL, SYT4, OPN3, SUMO1, PPP2R5C, TNS4, NR1H4, NFXL1, TTC3, LRP2, RPS6KA1, USF2, SLC44A2, RPS4Y1, NTNG2, MARCKS, OR13F1, SOX2, RIPK1, PGLYRP1, PCLAF, MCAM, NDFIP1, STAM2, VRK1, ISL1, MRPL24, MADD, LEP, MMP14, SLC8A3, PITHD1, WBP2, TLE5, POM121, SLC38A11, ZBTB42, MGAT4B, NKX6-1, HARS1, XPA, MAP3K4, MCOLN1, RIT2, TRIM65, RAF1, LFNG, OLFM1, NUAK1, PSD2, PLB1, UQCRH, TFRC, SLC2A8, MICALL2, OR2T4, NOTCH1, SPATA32, TUNAR, PTPRT, KRAS, LAMA4, MFHAS1, TAS2R5, TUBA1A, TMEM131L, STK36, IARS2, PARP9, COXFA4, NSFL1C, RDH12, RBMXL1, PPT2, NXT1, SMO, TRIL, SLC23A1, SELP, RESF1, RBMXL3, KAT14, SLC24A5, KIF14, PPP1R12A, YWHAQ, KCTD7, TMEM108, NFIA, ZBTB7A, ZFYVE1, SOCS5, RIPOR2, SCN3B, VWC2L, SCN1A, TREM2, RASAL2, PLCB1, TP63, TOR1B, TRIM16, PRL, RNF5, ROPN1B, LRRTM2, TAL1, ZNF300, TAF4

Column: peerj-13-20467-s006.xlsx-c5_go_v2023_2_Hs_symbols-Unnamed_852
Genes (171): SLC23A2, RASAL3, PAX6, PGLYRP2, NUPR1, TRIM35, MDGA1, RPS4Y2, NTRK2, SEMA4C, MIEN1, STRBP, SMPD3, ZC3H13, TAS2R50, LRP8, HARS2, SLC3A2, LACRT, PDIA3, MAP3K5, PCM1, RBMXL2, ONECUT2, PROK1, RARA, MARK1, WDFY2, RGCC, MRPL27, TRIM10, TBC1D3L, LEPR, SLC30A10, NCBP3, NXT2, MIA3, SPATA46, NAALAD2, MGAT4C, RND1, MBL2, RBMY1A1, RELA, PSD3, SCN9A, TH, RDH13, LDB1, ROPN1L, SYNGAP1, SELENOK, NSMAF, WNT5A, TPM4, RETN, WAC, TRIM24, SCN5A, NPHP4, SLIT2, IDE, SLC25A1, ITCH, TAF4B, NFIB, SOCS6, RTN4, TGFB3, MAPRE3, TTC36, OR51T1, SLC38A2, LGMN, KRT14, YTHDF2, NODAL, TNKS2, PRDX6, TLR2, NEDD9, RAB11B, SLC39A13, NCF1, PJA1, TCHP, KAT2A, PDCD6, MID1, KDM6B, NRDC, TFAP2B, WDTC1, NUAK2, MAP3K10, ZNF112, MMP20, RPS6KA3, PLCD3, NDFIP2, SYT5, OPRK1, RBBP8, SYP, ZFYVE9, OR2T5, TMEM14C, XPC, SERINC1, NCOR1, RIT2, PDE3B, NSG1, PTPRU, RFX8, UBAC1, TREML1, ZNF350, TRAF3, PLEC, OR13G1, PF4, SOX3, SIRT1, PARP9, OSMR, NFYA, TPCN2, OMP, NPC1, TMEM67, MYBPC2, RIPK2, LAMA5, ITGB3, PPT1, LSM14A, SUPT16H, LARGE1, STX12, TRPV1, STAMBP, TNKS, TP53, USF3, SVIP, SLC4A8, PPP1R15A, TBX1, TUBA1B, STAT5B, PAXIP1, TIMM13, TSPAN14, ZBTB45, TERT, SMAD7, PTPN11, PPP1R14D, TMEM182, UBE2D3, UTRN, MAGEA3, PRKAA1, S100A13, KIF20B, RNFT1, ZC3H12A, KDM5B, NOD2, ZFYVE26

Column: peerj-13-20467-s006.xlsx-c5_go_v2023_2_Hs_symbols-Unnamed_853
Genes (173): TRIM37, SLC25A12, ZBTB46, ROR1, TPR, RELB, TPH1, NDUFAB1, ZDHHC1, VAX1, OR2T6, MAGI2, PCIF1, ITGB3BP, LAG3, XAF1, SMAD3, SERINC4, METTL3, PSD4, PDE4B, MRPL28, RND2, IDH1, SLC4A1, NCK1, ZNF395, PGLYRP3, MBTD1, LEF1, WDR62, SMTNL1, PAXIP1, PRAME, NR1H2, ZNF114, TFRC, TRAF6, SLC31A1, STX17, NRG1, TRAF4, SLC38A3, MMP9, NEIL1, RGS4, NSG2, VAMP2, LETM1, MARK2, NOG, KRT74, PYCARD, PRG2, RUNDC1, SMARCA4, RARB, RBMXL3, TRIM11, OAZ1, XRCC1, TPP1, PROK2, TMEM38B, LARP1, SLC39A14, RP9, NAALADL1, LTB, YTHDF3, OPA1, OCLN, SWAP70, TUBA1C, SIRT2, TLR3, TAS2R60, LRPAP1, TAF7L, MYBPC3, RASGRP3, SUPT20H, RDH14, TREML2, STATH, ZDHHC9, NPM1, OAZ3, PDCL3, TBC1D4, KIF26A, UBE2A, RBMY1B, CNOT12, TIMM8A, OR13H1, STUB1, ZNRF1, PDZD11, NGEF, MAPT, MDK, UBE2J2, SKIL, TENM1, OSR1, KAT2B, RBL1, PARPBP, PRKAG2, MAP3K6, ZRANB2, SAA1, PTPN2, NDP, OR51V1, SYT6, SYT1, TBX2, RPS6KB1, TNNI3K, PPP1R15B, REV1, WBP2, SOX4, HDAC4, TSSK1B, SPMIP7, SEPTIN8, RFXANK, SPMAP2, SCN8A, TMEM176A, ONECUT3, RIPOR2, RPS5, TRPV4, PLEKHA4, RACGAP1, PPP1R15A, NSUN3, KHK, MICA, LIF, PJA2, NTS, TRIM25, MID1IP1, NODAL, RFTN1, PCNA, ITGAL, MAP3K11, NFYB, POM121C, SELP, SCNN1A, SOX12, STAMBPL1, PGF, MEN1, LAMB2, KEL, TMF1, MINAR1, OPRM1, TGFBR1, WNT1, SLC5A7, SLC25A10, MGAT4D, PLCG1, UBA1
